Paper: PMC5449145
Source: Rummagene, which extracts columns of genes from supplementary tables. Genes are given as human symbols even where the study used another organism, and not in the table's order.

Column: supp_E16-12-0860v1_mc-E16-12-0860-s03.xls-Cude_aAURKB-Gene_name
Caption: Supplemental Materials
Genes (761): RPL19 MTIF3 ETFA ATP5PO PSMC2 CLPP RTCB SOD2 UFD1 NDUFA9 RPL13 NAT10 MRPL11 GPI RPS8 PCYOX1 RPL15 RRP7A MANF NSA2 HSPA2 HSPA6 PYGL HNRNPK FH SCP2 PA2G4 UBTF MTHFSD RBM34 TOMM70 H2AC1 EIF2A HSP90AA1 TXNDC5 RPL10 ALDH2 KANK1 NOP2 CCT8 SMC4 PHB1 ABAT PPP1R12C ACAA2 SPECC1 TDRKH SNRPN RTRAF AMT RNF34 MRPS35 ATP5PB EIF3D DHX57 COX7A2 CHCHD3 EMG1 RPS14 H2BC5 RPS10 IDH2 CEP120 EIF3F HADH RPS26 TRAP1 VAMP2 EEF1D NDUFA10 DUSP12 TXNRD2 FBXW11 RPL26 ECI1 ALDOA ACAD9 WDR43 CISD1 CCT6A BRIX1 PSMB3 C3 DDX18 DNTTIP2 PCM1 RBM25 TSLIG3A STOML2 ITLN1 TALDO1 DLST CCT7 COX5B RBM28 IDH3A VCP RANBP6 PDHA1 SDHA KRT19 UTP3 TIMM50 ST13 PDIA6 RPL32 PSME1 RPN1 ATP5F1A NDUFS8 MRPS24 GLUD2 NCAPD2 RPS19 POLDIP2 H4C1 SLC25A5 UPK3A PDIA5 CYB5R1 ITSN2 PAICS RPL37A ACADSB PFKP DNAJC19 GADD45GIP1 CHLSN ISCU NOC2L PUF60 PON2 NFS1 ATP6V0A4 MMUT TRMT6 GSTM3 EIF4A1 MRPL23 RSL1D1 SRRM1 PDCD11 MTOR NNT DLD PABPN1 OAT PUM3 NDUFA6 CPOX RRP9 KARS1 VRK1 DHX36 CETN3 AKT1S1 PSMD6 DNAJB11 RPS5 RPL27A C9orf85 ECH1 SMC3 DHX9 CHRNA1 NOP56 NOL10 REEP5 PRC1 NDUFA1 MRPL32 MRPL21 DTD2 RPS9 UTP11 RPS18 UBC UTP4 EIF5A ZC3H12A TOP2A ALDH16A1 DLAT ACAA1 MRPS15 RPS15A MRPS31 RAD52 MRPL39 TXNDC12 ATP5PF CYP27C1 RPS15 EEF2 PCCA CORO1C PURB LDHB PPIH NDUFB6 DNAJA1 YWHAQ EIF2S2 RAB7A MAD1L1 KLK10 AHCY RPS12 RPL4 SND1 FUS OPA1 MUC6 COMT AURKA THOC1 FABP4 DHODH ACADS DDX60 RPL12 RPL36A EIF3L PDIA4 DHRS7 DKC1 ACSL5 NME2 CALU TBL3 CPS1 SAR1A ETFB HEATR1 PNPO NDUFS1 TIMM13 UQCRC2 AKR1B1 UQCRC1 ZP4 GATD3 KRR1 PCMT1 NDUFS4 ERCC6L SLC45A2 RPL3 RPL37 MTDH GRPEL1 E2F6 HCCS SUB1 KRT8 RPL7A NKAP KPNA1 EBNA1BP2 ASCC2 ENO1 WARS2 DNAJC7 PWP1 MYBBP1A NDUFA2 GAPDH CBR1 RUVBL2 NGLY1 POC5 RPS24 RPL6 ANKRD44 VDAC1 ZP2 ATP2B4 ORC4 CPT2 CDCA8 IK PARP1 CUL1 NDUFA8 RCL1 EIF2S3 COX4I1 GCAT GCDH ELOB CCDC59 HSP90B1 NDUFB5 NDUFA12 ATP5F1C SNCG RPS25 SCO1 MDH1 ACADVL CXCR5 RAB10 GSTK1 POLDIP3 RPS20 STIP1 RTN4 GCN1 GSTO1 PSMB1 TRIM25 MRPL12 CDK1 KTN1 MOV10 TOPBP1 BAG6 ZBTB2 CKAP5 C8orf82 NPM3 RACK1 NDUFB8 NOP9 PSMC3 GTPBP6 RPL5 PSMD1 DDX46 RPS11 UTP20 SUCLA2 RARS1 TUBB4A COX15 VAPB MRPL16 PWP2 COX20 NCAPH PPIB PGK1 ECI2 RPL18 KPNA2 GPATCH1 MPHOSPH10 COX4I2 FCF1 TASP1 SNRPD3 PSMC6 ETFDH DDX10 MICU2 AGK MYH3 RPLP2 SNRPD2 RPL14 DBI MRPL41 ASCC3 IMMT MCU TPD52L2 LSG1 SLC25A3 RPS23 DDX5 AFG3L2 PDHB ALDH18A1 RPS3 PSMB4 RAB1A ECHDC3 MRPL47 RRP15 ACTC1 DHTKD1 PLIN3 HSPA9 MYL6 PPP6C TAGLN2 RPL9 RAD23B DDB1 RPL31 PLK1 NPM2 RPS17 SNRPA1 PSMD14 PSMA6 PDIA3 LYRM4 MRPS22 ORC5 PSMC1 ACOT13 OLFM4 NONO DYNLL2 DECR1 PKM SDF2L1 DYNC1I2 ATP5F1B ALDH6A1 SLC25A11 GANC MRPS9 PTRH2 CEBPZ TRMT61A RPS7 P4HB MTHFD1L PSMC5 UTP6 NPLOC4 CALR MRPL44 NPEPL1 NCAPG HIBADH DNAJA2 RGR DOCK6 GBP1 PSMD12 PLAA YWHAE PGM3 WDR3 RPS2 NDUFA7 PSMA3 PSMD3 ACADM VDAC3 ZNF622 SRSF5 ACADL COX6B1 SGTA CETN1 SMC1B PDCD7 GRSF1 SRP72 DMAC2L PCCB PSMA1 MVP FLNB NDUFV1 HSPA5 TKTL2 SMC2 NDUFB11 PC KIF20A EEF1A1 ATP5PD PIWIL1 MCEE PSME2 CNDP2 TTF2 PSMD2 RPL23 AATF LCP1 RPL34 ZP3 IVD SLC25A20 PSMA5 PLIN2 DYSF MRTO4 ALDOC BCAP31 MRPS23 RANBP3 TXN2 SNRPB2 PDCD6IP PRDX6 COX6A1 NDUFB10 KIF5A MCUB DARS1 HABP4 FCGBP MRPS11 PSMC4 MRPL3 PURA SMC5 FKBP9 BCO2 RPL21 PRPF3 ALDH7A1 GEN1 NDUFA3 WDR75 RPLP0 PPP2R1A IPO7 SET CHCHD6 DDX23 NDUFAB1 PTGES3 OXCT1 APOOL RAD50 ATIC CCT2 PPAN FDXR IDH1 MGST3 SART3 CAT SQSTM1 D2HGDH DCLRE1A CCDC146 MRPL14 XPO1 FAM162A NOP14 TUBA1A PDHX MRE11 KIF4A NPM1 RPL17 UTP18 GTPBP4 PARK7 RPL7L1 CHMP1A UQCRB BOLA3 VASP NDUFS2 RPL18A PADI2 PTBP1 SYNCRIP MYEF2 RPL11 NDUFS6 APOO PSMD13 DDX1 ITPR3 NOC4L EPRS1 MRRF CCT4 RPS13 PRKRA CYC1 PSMA7 RPL28 PSMB5 CRY1 RPA2 RPL24 SF3B1 PSMD4 ADRM1 RPS6 INHBA VWF SKP1 DNAJB1 BMS1 RPS28 ABCF2 GCC2 ANAPC7 NDUFS3 KPNB1 PPIF MRPS10 DBT VDAC2 PPP6R1 RPL13A CIP2A ABCF1 FBL AIFM1 UTP14A MRPL13 HSD17B10 EDF1 EEF1G COX5A LACTB SCIN RTN4IP1 PTGES2 ATP5F1D PABPN1L XRCC5 LONP1 MLEC MCCC2 FECH PRPF40A TDRD6 CAPRIN1 HADHB ANXA7 RBM39 RPL23A GCSH IGF2BP3 MPC2 RPS16 PSMA2 ZNF652 RPN2 PFN1 CALM1 PISD NOM1 G3BP1 HDLBP SF3B2 SLC25A13 SSBP1 GLRX5 MRPS34 OSER1 NASP ATP2A3 NUCLEOLIN TXNDC9 MRPL27 FTCD NOP58 IDH3B CKB LGALS3 FBXO27 NOL11 SERPINB6 SMC6 GYG1 PSMD7 SDR39U1 GSTT2B PPA2 HSPD1 SSR3 MTHFD1 C1QBP IMP3 PRRC2C LRPPRC NDUFV2 EWSR1 ZNF451 RPL10A RPL38 CACTIN ME2 NDUFA5 STUB1 PRDX3 SSB MRPS25 ATAD2 IMP4 RBM19 DDX52 TRMT2A HSPE1 PRDX5 RPL27 ACSL1 G3BP2 PRODH ACO2 THOC2 PRKCSH GSR HPGDS PDAP1 NSFL1C WDR36 PRDX2 NIPSNAP2 PSMA4 RPLP1 MDH2 EIF3A WRN SUCLG1 RPF2 NDUFB9 VAT1 RRP12 YBX2 MRPS5 FAAH AASS HYOU1 RPS27 RNF112 CBX3 MRPL28 ESF1 BUB3 SRBD1 PRPF19 SFXN1 OGDHL MRPL15 ALOX15B G6PD DDX41 ANKRD52 UQCC1 RPL30 SHMT2 TRIP4 ENAH CANX RPL29 XRCC6 MTCH2 ECHS1 MCCC1 WDR46 ADAP2 STMN4 GLDC ANKRD28 AMACR SUCLG2 PCK2 NEK2 HADHA EIF3B PSMD8 PECR KRI1 RPL7

Column: supp_E16-12-0860v1_mc-E16-12-0860-s02.xls-SourceCalculations_IPMS_Supplem-Gene_Symbol_Uniprot
Caption: Supplemental Materials
Genes (1144): UBA2 ACTG1 CRYZL1 EDC4 DDT STAM2 HSPA5 RAE1 DNAJC2 FEN1 POLE3 SSX2IP MYL6 SULT6B1 G6PD PYGL TWF2 NPM1 ATOX1 EIF3J RUVBL2 DDX4 NT5DC1 TOLLIP RBP1 USP7 DRG1 PARK7 CARS1 PSMC5 ALDH7A1 LAP3 DHRS11 PPP3R1 DDX19A PSMC3 TKT VARS2 SAE1 PIWIL1 PITHD1 PFDN1 TPM1 ARIH1 CARM1 ANXA5 CUTC UBA6 CBX3 ARL3 PSMA7 PTGR1 TES PPP2R2B NUDCD1 CSDE1 CAST KIF20A MRI1 TSG101 TARDBP GPX1 APEX1 H2AC21 ATP6V1F DNAJC7 ALG13 FBL ISOC1 ADAM10 HAT1 FUS COIL EPCAM KARS1 ERCC6L GLRX3 HUWE1 DNAJB7 TTC1 PRPF3 CSRP2 IDH1 PTER LCMT1 HPGDS BTF3L4 ANAPC10 SFPQ ERO1A NUTF2 AHNAK GLO1 PRDX2 ALDOA CFAP46 MIEN1 DBI RBM42 DYNC1I2 RPS7 KIF11 AURKB ENO1 QDPR RAB10 RPN1 DNM1L P4HB DYNC1H1 CAPZB LTA4H VANGL2 ZP4 TYRP1 USP4 TLN1 DHRS12 DENR DNAJA1 LSM1 TUBGCP3 EIF4G1 SERPINB6 PCM1 PSMD1 OLA1 RPS3 MOV10 DDX5 IMPA2 YWHAB MCM6 PSMA3 YWHAZ TSC1 TOM1 RIDA HBZ PDIA3 ALDOC MSH6 DDAH1 SNX27 NUDC ARPC1A LSM7 NUP155 TPRG1 WDHD1 PCID2 POLE SNCG PARP1 CDC42 VAC14 DDX6 NPEPL1 OSBP TUBA1B AP1B1 UROC1 SRPK1 PKM RBP2 HARS1 AURKA ATP6V1A RTCA TRMT112 SPTAN1 SNX33 IPO7 PPA1 MDH1 ELL2 PRPF8 MYH9 ILF2 PSMB4 DHX15 DRG2 KRT75 PGAM1 GDI2 PGAM2 CCNB1 ADK SMARCAD1 PRDX4 AP3B1 PSMB5 KPNA2 VPS26C USP5 CHMP2A TIMELESS VCP CENPE NMRAL1 RIF1 SNX5 COPB1 RPS2 ETF1 PSMD12 SUPT5H HMGB2 COPS2 H3-3A PLAA KIF2C PTGES3 VPS37A LPP ARPC3 UBR4 PRKACA NASP PSMA4 PON2 CAB39L RAD23B S100A11 UBE2N CASP7 SIVA1 NDRG2 REEP5 HSPA4 SPAG5 MAD1L1 FKBP2 ATP6V1D VCL PLIN2 SRM SCYL3 UBE2O PLS3 CHMP1A PDCD6IP NAGK PFAS TSTD1 CYB5R3 HNRNPAB UROS ZPR1 IST1 HSP90AB1 PRMT5 PRIM2 CXADR M6PR EFHD1 THUMPD3 TBCA EEF1D ATP6V1E1 VBP1 CPNE3 CLINT1 PRDX5 UFD1 PSMB7 DECR2 GGPS1 VAT1 EIF4A1 RANGAP1 ABCE1 PPP2R5C CIAPIN1 AHCYL1 ATIC SNRPN RPS14 SND1 CAP1 ACSL1 CHMP2B TFG NUP98 SF3A3 HNRNPA1 PSMA5 EIF3I YWHAE PDIA6 CTPS1 PRIM1 PPAT GRHPR VPS35 PRPSAP2 PREP LSM6 FLNC MAPRE1 FAM114A1 PHGDH VPS37B CRNKL1 NCKAP1L AARS1 USP13 ARHGDIA IPO5 EEF1G CBR1 HNRNPD TTC39B NUBP1 TBCB RPL23 GAPDH PFN1 PPP5C CFL1 PPIB EXOC3 ARPC5 GCN1 YWHAQ PRPF19 CLNS1A GINS4 ZP2 GMDS RANBP1 PPIL3 NUP54 ATP6V1H UCHL1 PSMA2 TXN ATP6V1C1 GSTA3 RRM1 PRPF40A PSMB3 CDC37 AHSA1 CAND1 SMARCA4 DVL2 PSMA1 HNRNPR RBM14 PGM2 RBM25 HSBP1 PAPOLG CHRNA1 EIF2S1 RPS23 TSN MAD2L1 AFM TXNRD1 UROD PFDN4 SSRP1 OGFR FKBP3 RPS28 TUBA1A DYNC1LI1 STMN1 ANP32B ARF4 AARSD1 MCM2 H2BC11 VAMP1 FABP4 GCLM UBE2I GSTO1 IPO9 COG7 DERA EIF4G2 CLIP1 PAK3 HSF2 CSTF2 UPK3A XRCC6 TLN2 PLK1 NUP214 SAR1A LSM4 FH DDX43 PICALM SH3BGRL TNPO1 GPD1 ANKFY1 DHDH GART RAF1 GBP1 PSMC1 UBE2G1 RBBP4 NME2 SERPINA1 DCTN3 SUSD2 EIF4A2 PITPNB BANF1 TBL1XR1 LSM3 AKR1B1 COPS5 SCFD1 NME1-NME2 TXNDC9 GCA VASP RPS9 CARHSP1 SNRNP200 PSME3 YKT6 RPS13 ARCN1 PSMD7 H6PD PSMD4 BHMT RARS1 SPTBN1 RPLP1 RAB1A CUL5 PRDX1 PGM1 SET SORD PSMD13 SPR TRIM28 YWHAG ALOX12B EIF3M BIRC5 BTRC DPP3 DDX39B ANP32E PSMA6 EIF4H COPG1 RPS12 TDRD6 RAB39B SCRN2 HINT1 ADH1B HMGA2 STIP1 RFC2 NPM3 GPS1 RHOA CCT4 ACTR2 ADRM1 CNNM4 PFDN2 TJP2 CSNK2A1 GANAB IPO4 PLEC ALB HNRNPK CTTN CHMP4B PPP1R7 HNRNPDL GRIP1 NACA GEMIN4 TTLL12 UCHL5 ATP2B1 COPS7B GPI TRIM21 PRDX6 RAB4B XPNPEP1 CDK15 EIF3D TSR1 VPS13A RNASEH2B GSN PCLAF ATP6V0D1 PARP14 NUP205 NUDT9 CCT3 TALDO1 NUP93 KRT17 PPIE CMPK1 EHD2 PRPS2 EIF3H PPP2R1A H1-8 PSME2 VPS13C CKAP5 ERLIN2 PPP1CB HERC4 RPSA IMPA1 PSMD11 SNX1 CC2D1A STK31 ANXA7 ACTA1 RPAP3 TCERG1 LRRC40 HMGB3 CPNE1 XIAP ATP1B3 STRAP NUCLEOLIN PURB SF3B1 KRAS WARS1 USP14 TPD52L2 PPIH EIF2B1 AOX1 CDK7 PSMB6 KIFBP TPI1 RNF112 EPB41L2 TFRC YBX2 UGP2 RANBP2 HSP90AA1 TRIP13 ARL8B BTF3 TKTL2 CAPZA1 ST13 AP1M1 PUF60 COPB2 TMSB4X PABPC1 VCPKMT DCTN2 UBQLN4 PGM3 PDLIM1 LIG1 ACTR3 RAP1B PNPO TMOD3 DUT KRT8 UBA1 RASA1 CFL2 GSPT1 UBE2C CLIC1 ESD NUDT16 KRT12 DNAJB5 KPNB1 ACTR1A PCBD2 VPS29 CDK11B ALDH16A1 RNPEP CDC6 RAB5B ANKRD13A APAF1 VAMP3 TUBB4B TXNDC2 HIRA TBCD NUDT5 HGS HPRT1 OPLAH CTNNBL1 TXNDC17 FKBP4 MSN ZNF568 TIAL1 USP8 CDCA8 VPS36 MTREX HSD17B6 CALM2 LIMA1 DNM2 LYPLA1 CCT8 GPX4 EIF2S3 EIF5 PSMD14 DNAJC9 MTHFD1 NONO ACTN4 RFC5 AP2A2 GGT7 PPP1R2 KLHDC4 FOCAD RPS16 PPM1G CDC7 CRKL SMYD5 NRBP1 NAPA SUPT16H CAPZA2 FTCD PCMT1 CSE1L PPP2R2A RAB21 HNRNPM TTC27 UBE2V1 TXNL1 PSMD10 THOC2 SMAP2 HDLBP GET3 GFPT1 PYGB NSUN2 SMARCA5 ADSS2 RPL31 POLR2L GBE1 PYCR3 SSR1 NIT2 PPP2R2D HBA1 MTA2 CCT5 CEP43 IGF2BP3 COPA ARPC4 CSNK2B SDCBP RAB7A ARFGAP3 AIMP1 FUCA1 LDHB ETHE1 COPS9 PPP6C ANXA11 WDR1 AKR1C3 ANXA4 SRSF2 CETN2 RAB11A ATP6V1G1 SSB HSPBP1 ASMTL RPS19 AAMP PGD DYNLL2 PGLS TCAF2 IARS1 KNTC1 RPA1 UPF1 CCNH TRIM69 HYOU1 EIF4E ECD MAEL SMC2 CKB KRT19 EIF5B NUP107 TPT1 MCM4 CHERP ZC3H15 EIF2S2 TJP1 ACSL4 TACC3 PPP3CA NQO1 NAP1L1 PPP2R3B ARF1 GSTO2 INCENP ATG7 PPP2CA MCM3 POFUT3 CTNNB1 SMARCE1 ANXA1 ENAH CDK1 PSMB1 COPE GALE FBP2 NAP1L4 ACSL6 DNMT1 GSTM1 SNX3 EIF3L OSBPL10 UBLCP1 FLAD1 LYPLA2 BCCIP TBC1D24 PTGR2 RPIA MTPN RPLP2 FNTA DNPEP RRM2 PPCS RAN ASF1A ARIH2 NPL AKTIP UBE2L3 APRT ZNF638 UGDH LSM2 TSC2 EFTUD2 PTPN11 ABHD14B ALOXE3 POLR2J VPS25 ARPC5L G3BP2 ASL MAP4 PPA2 ADH5 CAD RDX RFC1 EIF5A IMPDH2 PPID POLD1 GOT1 PFKM WDFY1 CAT BAG6 PSMC6 CSTB ENDOU ZP3 BDH2 TP53I3 RSU1 LSM14B CHD4 PPM1B SKA2 ACAT2 MEMO1 ANXA3 NUP62 CERT1 MCTS1 MYL12B MCM7 KIF4A SNRPE MDN1 HDAC2 LNPEP LTF MYCBP PSMD9 DDX3X LGALS3 EDF1 PSMD6 PKP3 SUMO2 DNAJA2 PMM2 CCT6A RPS4X NSFL1C KDM1A SNRPG FSCN1 PAK2 DCPS RHEB SRI HEBP1 HSPA14 G3BP1 DTYMK H4C1 MAP4K4 EEF1A1 PCNA PARN BZW1 UBL4A EPS15 CPNE7 APPL1 BRAF PTPA CBS LGALS12 PSMC4 ATR GMFB SNRPA1 MAPK8 ELOB PFDN5 TUBA1C NARS1 MYOF PIN1 CALR PADI2 LARS1 CAB39 SCAMP2 KPNA7 NCSTN RBBP7 RAB2A CORO1C GNPDA1 CWC22 SOD1 BUB3 THOC1 UBXN7 PARD3 AKT1S1 ACLY ACTN1 HEXD VIPAS39 RPS18 CETN3 EIF2B2 SYMPK RFC4 KATNAL2 ORC3 DARS1 ATG3 MYH10 PABPC4 POLR2B PLIN3 AHCY PDLIM5 TCP1 VARS1 GSTT1 IDI1 CUL3 FARSA MVP SVIL UBTF GALK2 DNAJB1 ITLN2 CNTLN SEC24C TYMS SNRNP70 AKR1C2 HCFC1 MAPK1 KRT18 PSMD2 DDB1 UBE3A DIAPH3 CNDP2 NMT1 SH3GLB1 PSMB8 ATP1A1 HIC2 TPM4 SHMT1 PDIA5 ATP6V0A1 RFC3 RNLS MACROD2 NUP153 VWA5A MYEF2 TPRG1L PLRG1 U2AF2 CIRBP UBC MARCKS XPO7 LSM14A CCT7 ADSL PSMD3 MIF PEPD CUL1 AP2M1 GCLC RALB PPIF RPA2 KIF5B SNX9 THOP1 CAPN1 NSF AP3M2 CLTC EML2 TUBB PSMB2 UBE2K EPRS1 CLCN3 DBNL PSAT1 RECQL PPIL1 TAGLN2 EEA1 DDX1 PAFAH1B1 RAB11B WDR77 UMPS AP2A1 AP2S1 IDH2 PDCD5 BPNT1 DCTN5 POC5 ARPC2 RABGGTA MYL9 ALDH9A1 VPS26A XPO1 MCM5 MTAP COTL1 FTH1 CAPNS1 EIF4B SUB1 SYAP1 SNRPD2 CAMK2G FLNA TIPRL KLC1 KPNA6 PRMT1 COPZ1 TUBA4A TPM3 RPS6 HSP90B1 VPS4B PSMC2 POLR3B NPLOC4 KIF22 YBX1 PAFAH1B2 NANS RPS6KA3 MAP2K6 ABCF1 SNRPD3 EML4 EIF3B HDHD2 SMCHD1 SLC7A4 UCHL3 AKR1A1 HOOK2 TXNRD3 ERO1B SNX12 NPEPPS SEC31B UPF2 ZNF830 PURA MTG2 UBA5 SEC24A JPT1 PGK1 CEP55 RABEP1 NHERF1 TXNDC5 COPS4 NAA15 HDAC1 GAMT USP10 EEF2 STX7 GTSF1 HSPA8 RAB14 YARS1 CAPN2 DHFR EIF4A3 MAP2K1 GYG1 HMBS BOLA2 TACSTD2 PRKAR2A TPD52 SERPINE2 PHPT1 SLC12A9 IGK LDHA REXO2 RUVBL1 CCT2 TARS1 TPR CDV3 TRAPPC1 PSMD8 ATP6V1B2 CLTB POLA1 NAPG SGTA COPS3 FARSB SMARCC1 PPM1A TLE1 PAICS GSTA1 DCTN1 EEF1B2 UBE2D2 PCBP2 AKR7A2 GFUS TRIM17 GLMN GMPS XAB2 SYPL1 NPM2 SNU13 PIP4K2C IMPDH1 FLNB RAB5A SEC23B PELP1 DNAJA4
